Paper: PMC10067241
Source: Rummagene, which extracts columns of genes from supplementary tables. Genes are given as human symbols even where the study used another organism, and not in the table's order.

Column: 12935_2023_2904_MOESM1_ESM.xlsx-Table_S4-Table_S4_Gene_expression_results_of_microarray_data_Comparison_with_parent_cells_log2FC
Caption: Western blotting was performed as previously described [**1**]  Additional file 1: Table S1 List of antibody used in this study. Table S2 List of RT-qPCR primer used in this research. Table S3 List of primer and shRNA sequence used in this research. Table S4 Gene expression results of microarray data (Comparison with parent cells: log2FC). Table S5 Gene expression results of RT-qPCR (Comparison with parent cells: log2FC). Table S6 Protein expression results of western blot (Comparison with parent cell: log2FC). Table S7 DEGs list of RNA-seq analysis (criteria: FDR <0.05 (Benjamini-Hochberg method) and log fold change |Log2(FC)|>1). Table S8 GSEA result of the RNA-seq data using Hallmark gene set. Table S9 GSEA result of the RNA-seq data using GO gene set. Table S10 NIK IHC result of breast cancer tissue microarray. Table S11 NIK and cIAP1 IHC result of breast cancer tissue microarray (consecutive cuts).SP:sample peel
Genes (15): AKT1, CREB1, EGFR, GSK3B, JAK2, MAP2K1, MAP2K2, MAPK1, MAPK3, NOTCH1, NOTCH3, RELB, RPS6KB1, STAT1, STAT3

Column: 12935_2023_2904_MOESM1_ESM.xlsx-Table_S5-Table_S5_Gene_expression_results_of_RT-qPCR_Comparison_with_parent_cells_log2FC
Genes (13): AKT1, CREB1, EGFR, JAK2, MAP2K1, MAP2K2, MAPK1, MAPK3, NOTCH1, NOTCH3, RPS6KB1, STAT1, STAT3

Column: 12935_2023_2904_MOESM1_ESM.xlsx-Table_S7-Unnamed_1
Genes (68): ADGRF1, AMPH, ANKRD30B, ARHGAP30, BIRC3, C11orf91, CD177, CDH18, CLIC5, CMTM1, COL11A1, CYFIP2, DPYSL3, EPB41L3, ESM1, FCGBP, FOXP2, FSIP2, FSTL5, GALNT16, GALNT18, GBP4, GJB2, GMFG, GPR65, GPR68, H1-2, H1-4, H2AC18, H2AC19, H2AC6, HS6ST3, IFI27, KALRN, KCTD4, KRT81, LBH, MAGED4B, MCTP2, MEI1, MMP1, MUSK, MYCT1, MYPN, MYSM1, NTM, P2RY11, PCBP3, PCDHB6, PGM5, PHGDH, PPP4R4, PSG4, RASSF2, RHOD, RYR2, S1PR3, SAMSN1, SLC16A2, SLITRK1, SOBP, SPATA31H1, SYT11, TENM2, THSD7B, TIE1, TNFSF18, TRIM9
